Paper: PMC11764406
Gene lists read by software from the paper's tables and supplementary files (Rummagene). Names were converted to human gene symbols, whatever the organism studied; row order is not kept.

Column: cells-14-00130.nxml-Table_2-Protein
Genes (27): C5 CCDC80 COL10A1 COL12A1 COL14A1 COL1A1 COL3A1 COL5A1 F10 F9 FGA FGB FGG FMOD KNG1 LAMB1 LOXL2 LOXL4 PLOD1 PLOD2 PXDN SERPINC1 SERPIND1 SERPINE2 TGFB3 TGFBR3 VTN
